Paper: PMC11234598
Gene lists read by software from the paper's tables and supplementary files (Rummagene). Names were converted to human gene symbols, whatever the organism studied; row order is not kept.

Column: fonc-14-1352638.nxml-Table_1-Gene
Genes (9): BAX NTRK3 EDA2R BCL2 ABL1 GAPDH IGF1 PLAU FASN

Column: Table_1.xlsx-Sheet1-id
Genes (8): EDA2R NTRK3 BAX ABL1 BCL2 FASN IGF1 PLAU

Column: Table_3.xlsx-S1-id
Genes (31): ANXA2 IRF6 BUB1 BCL2 NRP1 PHLDA2 CLIC4 ITGA8 PLAU PARP1 ONECUT1 EDA2R MMP3 BAX COL4A2 ABL1 NRAS SCRIB NTRK3 TUBB3 MAD2L1 BRCA2 FASN CDCP1 IGF1 PLK1 HK2 SLC2A1 KIF14 GLI2 PLK4
